Paper: PMC2722688
Gene lists read by software from the paper's tables and supplementary files (Rummagene). Names were converted to human gene symbols, whatever the organism studied; row order is not kept.

Column: NIHMS108311-supplement-2.xls-1q21-Gene
Genes (69): CHTOP, MSTO1, USP21, FAM149B1, RUSC1, NUP133, COPA, ARNT, PYCARD, CLK2, ENSA, EFNA4, RIT1, PEX19, HAX1, GON4L, DPM3, IFNGR1, NCSTN, SNX27, PSMD4, BLZF1, SETDB1, TBCE, PMF1, DEDD, EPRS1, ZSCAN16, YY1AP1, UBE2Q1, PMVK, ACBD3, SSR2, SMG7, B4GALT3, VPS45, LAMTOR2, FLAD1, DAP3, ADAR, SCNM1, ISG20L2, UAP1, EFNA1, NDUFS2, PRUNE1, INTS7, BOLA1, SLC50A1, PI4KB, MAP7, RPRD2, MRPL9, MRPL24, SCAMP3, JTB, VPS72, UFC1, PIAS3, TUFT1, POLR3C, UBAP2L, H2BC21, SF3B4, PSMB4, PRCC, ILF2, TARS2, PBXIP1

Column: NIHMS108311-supplement-2.xls-5p15-Gene
Genes (14): CEP72, TENT4A, ICE1, BRD9, RAD1, TRIO, SDHA, DROSHA, MCAM, NDUFS6, PDCD6, SRD5A1, EXOC3, SKP2

Column: NIHMS108311-supplement-2.xls-7p12-Gene
Genes (45): RUSF1, PDE4B, AKR7A2, LRRC31, RNF40, TBL2, IRS2, VPS41, HIRIP3, DPY19L1, AVL9, HIP1, PDE4D, STYXL1, PSPH, DDX56, CCT6B, GUSB, NIPSNAP2, OGDH, ZDHHC4, H2AZ2, SNX13, BBS9, URGCP, YKT6, NYNRIN, CABIN1, TAX1BP1, WLS, MRM2, EGFR, ANKMY2, AHDC1, TMF1, LANCL2, NUDCD3, LSM5, RRN3, UBE2D4, TBL3, CRCP, CHCHD2, BUD23, CXCL2

Column: NIHMS108311-supplement-2.xls-8q24-Gene
Genes (590): CDT1, TACC1, RPS6KC1, POLR2K, PSMC3IP, C1QBP, ORMDL2, CDO1, HSP90AB1, PUF60, PLXNC1, BIRC5, UBA7, MCM10, SOX5, CD4, CAPN3, AGO2, CYBRD1, DNAJC10, SLC29A2, INTS8, SMARCE1, MYLK, MFAP4, B4GALT3, UBE2M, MAP2, FCMR, PTN, TBCE, MRPS18A, BNC2, LRP5, PFDN2, GSK3B, DAP3, HSPA1A, LPP, FBXO28, CYRIB, MRPL9, RMDN1, GLRX5, IMPA1, MAN1C1, NTAQ1, SMYD2, GMPS, TNFAIP8, ZEB1, NABP2, CDC5L, STK3, RAD54B, IFFO1, ZNHIT3, NUP62, PRNP, APTX, TIMM10, LTB, EPB41L2, H3-3A, RIT1, FEZ1, TWNK, MRPS7, ZDHHC14, INO80B, IFNGR1, HNRNPC, NEIL3, COIL, GPS1, ATP6V1C1, COPS5, MRC2, TBC1D31, LAMB2, DNAJA1, BMP2K, CPSF6, PSME3, GIGYF2, MRPL13, PSMD11, TPK1, ERGIC3, RPRD1A, HNRNPUL1, MTDH, RUVBL1, PYCR3, ABCF1, SNRPD2, COL16A1, GRINA, SNRPC, COA4, SNRPE, FKBP4, UBE2C, NCF2, FLAD1, METTL18, RPL7, MRPL48, MARCKSL1, UBE2K, NDUFS1, H2AZ2, HSF1, AHNAK, NDRG1, CYRIA, IARS2, ITM2B, MTX1, TOMM70, TMPO, SLIT2, TOP2A, FBXL6, LAPTM4B, DSE, IMPA2, LTBP1, CD37, NUCLEOLIN, SVEP1, ZFAND1, PTPRD, MTFR1, TOM1L1, LARP4, CSF2RA, PHB1, KANK2, TCF21, GRHL2, MRPL19, YWHAZ, ARHGAP15, LRRC14, SLF2, PRKCB, MRPL24, PRIM1, E2F8, HSPE1, FHL1, EIF4A1, WDR45B, ECM2, PCCB, MYL6B, ATIC, MRPS28, HAX1, XPOT, NOP16, TPD52, MSH2, VPS28, CASP1, LPAR6, AHCY, MCM2, NFYA, RBMS3, HSPBP1, GAS6, RAD51C, NCKAP1L, NOL11, CACYBP, VPS72, TOMM20, BYSL, SLCO2B1, EVC, COX6C, LTBP2, GINS1, SF3B3, DDX52, LPXN, CCDC86, UBE2V2, LIG3, CLEC4A, CENPF, CHD7, CFLAR, APOBEC3C, ACLY, DPEP2, RUNX1T1, ERAL1, CA8, RPH3AL, GMFG, PNISR, RUVBL2, YLPM1, MAF, TMEM204, NQO1, AOC3, INPP5D, CTTN, MAP7D1, PABPC3, ZBTB10, OAS1, VARS1, CCNE2, POLD2, TBC1D2B, TMT1A, ILF2, EXOSC4, PIEZO2, FBLN1, LMCD1, RBM12, CDH11, EMC6, PEX13, IRF8, GSN, PTRH2, MCM7, RIPPLY3, TRANK1, UCHL5, AURKB, STIP1, WIPF2, COX7A1, GYPC, RO60, AP1S2, DNM3, TSR1, TFB2M, CD52, CASC3, CPSF1, PSMD4, CAV2, CDC6, DAB2, EEF1E1, SELPLG, ZC3H3, PHF8, SMG7, H2BC9, MAP3K5, ZNF34, ZEB2, H3C10, PABPC1, H2BC12L, PURA, OPLAH, PCP4, LST1, TYW2, NME1, UBR5, TRIM28, SEPHS1, FUBP1, HYPK, PTPRC, PRMT1, SNRPA, PRMT5, ARHGEF6, FBLN5, KDM5B, USP39, MCM4, WDR12, MAOB, EIF3H, EIF3E, ZNF696, GAS7, GEMIN4, AHSA1, UTP25, LBR, FBXO46, PAICS, GCLC, MRPS2, CD48, MOXD1, NUP88, SGK1, DSCC1, LYRM4, CYC1, ANXA4, SNTB1, LRP2, GLIPR1, STAU2, NARS2, MTERF3, HMGB3, NOP56, PAX9, SLC25A10, PLAT, ENY2, ANXA6, ANP32E, PCSK5, PYCARD, CARD8, HEG1, PRCC, TGFB1I1, SQLE, WASHC5, SPON1, PRKDC, VIM, EIF4A3, PSTPIP2, G6PD, SSPN, SEMA5A, KLF9, HSP90AA1, PRPSAP2, EMC9, CTNND2, TRAPPC9, IPO9, TIMM9, EMC2, SLC1A5, KAT2B, TSPAN9, CDK14, HGH1, ITGA4, RUBCNL, TERF1, SUPT6H, LY86, NEK2, MXI1, CYTH2, PAPOLA, IPO4, LDLRAD4, ARHGEF10, PARP1, ASPM, MS4A1, TIAM1, NOL7, ZSCAN16, YY1, PIMREG, LGALS8, GAR1, TNFRSF14, MYL9, STOML2, PTK2, STUM, DERL1, MRM3, POP7, HSPA1B, HMGA1, POLR3C, FAS, GAS1, RECQL4, CNOT3, MYO1F, WDR74, CENPU, RECK, AKAP7, EEF1D, CD44, HEATR1, PTK2B, FOXF2, ARHGAP12, EXO1, ALG8, POLR2D, MRPS16, CFD, SYNC, SFPQ, THEM6, C8orf33, NPM1, RIN3, UQCRB, ZNF136, FBXL7, UBE2W, DPY19L4, FXYD5, SLC52A2, ACTG2, EBAG9, PSMB3, URB2, ZNF706, SNAPC3, CCT3, RBM12B, EMP1, STX7, E2F5, RASSF2, CAMK2N1, NARF, KCTD12, ABCB6, CAVIN1, RASGRP2, SLC39A4, ANKRD46, ATAD2, PTGES3, IMP4, RBMX, PLEKHF2, ZNF16, TRAP1, LSM2, RIDA, EFEMP2, PDLIM2, DST, SNX16, PPAT, SSRP1, CDKN3, DHX9, OPTN, TGS1, KLHL23, CBX1, ARHGAP25, BRIX1, TRPV2, CALCA, H2BC12, MIS18A, PTGER4, JAG1, UBAP2L, PSMD3, PIK3R1, RCBTB2, MRPL12, MRPL58, RRP15, ZFTRAF1, RELA, TRIM22, EHMT2, C14orf132, RAD21, TMEM70, HSPD1, TSPAN4, WIPF1, RIPOR1, MEF2A, NELFE, STARD13, PNKP, DCN, MEIS1, DDB2, TRAF4, ADARB1, NOLC1, PSMB6, RPL30, SF3B4, GPAA1, ZNF623, ELOC, POLR1C, TLR2, SHARPIN, OTUB1, EVI2A, SERPINB9, CXCL12, METAP1, SPAG5, PPME1, RRS1, SMARCC1, CDC73, MCRS1, KIF2C, LAMA2, SCRIB, CKS1B, PTDSS1, ALAD, PTP4A3, ZNF7, PRUNE1, PDCD11, BCOR, RASL12, SNRPD1, AHCTF1, BHLHE41, ESRP1, ASAP1, NLE1, CSNK2B, SNRPB, TPX2, RABIF, EVI2B, TIMELESS, H2AX, SOX4, FOXA1, N4BP2L1, SHMT2, GFUS, LRRK1, LDB2, RANGRF, PHF20L1, ARHGAP35, MRPL15, FLI1, JPT1, PTGDS, AGPAT4, ACACB, HMBOX1, DOCK2, TAF2, IL4R, FOXK2, ZFP36L2, CHRDL1, ALOX5, PSMB5, ASCL1, RORA, RPL8, CPNE3, MAN1A1, RNF139, HNRNPU, DTL, RAB2A, EFEMP1, IL7R, THBD, OLFML1, KLF4, H1-2, UMPS, WWP1, SH3BGRL, PUS1, BTK, AZIN1, MRTO4, BANF1, F13A1, FGL1

Column: NIHMS108311-supplement-2.xls-12p12-Gene
Genes (12): MED21, ITGA6, LGALS7, PRSS2, PLEK2, CMAS, TRIB2, PTPRR, HMGA2, JAG1, STK38L, KRAS

Column: NIHMS108311-supplement-2.xls-12q15-Gene
Genes (35): H3-3B, MON2, GNS, CCT2, SAXO6, RXYLT1, LEMD3, FRS2, OS9, USP15, YEATS4, CTDSP2, MDM2, TBK1, TSFM, RBM12, CPSF6, TBC1D15, CDC73, METTL1, ZFC3H1, CNOT2, CAND1, NUP107, CDK4, RAP1B, CPM, EEF1AKMT3, SLC35E3, DYRK2, TMBIM4, TSPAN31, AVIL, RAB21, RRAD

Column: NIHMS108311-supplement-2.xls-14q13-Gene
Genes (93): ARHGAP5, TMX1, TMEM43, HTR2B, PRORP, PARP2, NARF, TOGARAM1, CALCA, AP4S1, TFF3, RNFT2, CHST1, SLPI, CBX1, MPST, SLC35A1, SNAPC1, BRCA1, BAALC, RALGAPA1, STRN3, MYCL, AVPI1, HTATSF1, MKI67, LRP4, ALDH5A1, MGAT2, PLEKHS1, MTARC2, TPSAB1, PON2, NEDD8, SCN3A, DMAC2L, APP, HOOK1, FBXO5, PCP4, SEC23A, NGDN, IGFBP2, PFN2, ARF6, ZMAT4, PABPN1, PAX9, AP1G2, C17orf75, EAPP, SOX2, MIA2, CHRNA9, PPP2R3C, MARK1, PHGDH, EGLN3, SRP54, CTNND2, PTEN, LAD1, PRPF39, EMC9, ALDH1A2, CDC42EP1, CCNE2, P3H2, PSME2, PPP3CA, GINS2, ASPH, GADD45G, TOX4, RET, COBLL1, PNN, SCFD1, FOXA1, SNX6, FKBP3, NFIB, S100A10, ASCL1, SIX1, SLC25A21, TUBB2B, S100A6, NAA40, PSMA6, BAZ1A, PSIP1, PIN4

Column: NIHMS108311-supplement-3.xls-EGFR_mutant_versus_wild_type-Symbol
Genes (173): HMOX1, MTPAP, C1orf174, ZNF688, B4GALT7, CXCL5, OGDH, SLC2A4RG, RC3H2, ERI3, CREBBP, SLC29A1, HMOX2, ID1, VWA1, ROR1, HLA-DRB5, PRDM4, PDE4D, LRRC41, TMEM243, RPA2, RPL17, LRRC47, PPFIBP2, GCH1, RERE, LDAF1, RPLP0, KCTD9, SLC67A1, CAMTA1, KIF5B, ZCCHC2, LEPROTL1, UBN1, PDK2, PPIE, FUCA1, SDC1, SF3A3, DUSP4, LEFTY2, ERLIN1, DPY19L1, SPATA6, DDX21, MRTFB, PHLDB1, MMP15, LGALS3BP, PEX10, SGF29, LDOC1, EGFR, ZBTB48, UROD, KIAA0319L, DCTN6, KYNU, RHOQ, AGPAT5, ORC2, AUTS2, RAB11FIP3, TDG, NBPF1, GTF2I, SDF4, LMF1, GALNT10, UBXN8, WDTC1, PGRMC1, DIRAS3, MAP3K13, RHCE, LTBP3, HLA-DRB4, IGSF3, WLS, PUM3, TRMT5, CDH1, NFYC, ANKMY2, HLA-DRB1, DDAH1, PIGQ, RAD51B, FZD1, LTBP2, MUC4, HMGN2, ATP6V0A1, CA10, SLC52A1, PARK7, NUDCD3, MBD2, LDLRAP1, GGTLC1, TNFRSF10B, LSM1, MPZL2, WASHC4, TRAPPC3, LRRC31, GTF2E2, CHMP7, RPS6KA1, WRN, PDSS1, KCNK5, UPK3A, AGFG1, NUDC, RFK, UBE2D4, H2AZ2, KAT8, ATP9A, ETV5, ADCY9, SLC46A1, ELN, ROGDI, CD74, MEMO1, APLP2, STK24, HIP1, PPP2R2A, ASAP3, HLA-DMA, RPL7A, CTF1, ZEB1, RNF40, NSUN5, THUMPD1, DGCR6, PTK7, CTNNBIP1, RUSF1, OBSCN, MEAF6, TXNRD1, MRM2, KRABD4, PTCD3, TBL3, THRA, IDS, ITGB1, IRS2, COL21A1, SIRT3, HOXD1, EFHC2, HMGCL, EFCAB14, FOXJ1, SEZ6L2, CLN8, BLVRA, LYRM1, AHDC1, SFRP4, IFT140, GGT1, ENTPD4, HSPB1

Column: NIHMS108311-supplement-3.xls-KRAS_mutant_versus_wild_type-Symbol
Genes (81): SNRPD3, MAFF, ZC3H13, NUDC, TOP1, MED18, HMGCL, TREX1, RAB36, IRS2, RPL13A, CTAG1B, ERI3, SMPDL3A, DRC11, TCIM, SIRT1, AURKAIP1, DUSP4, CDK11B, MTMR11, ZNF667, CYTH2, MRM2, CDK11A, IVNS1ABP, MRPL2, IQCE, WRAP73, DENND4C, NCAPH2, MCL1, LDLR, TRAPPC3, FKBPL, FBXO42, PARK7, PPIL2, PEX10, OGDH, PPIE, WASHC4, PAGR1, FOXRED2, RER1, RO60, PIK3R2, TRMT5, B4GALT7, SLC52A1, RAB5A, FBXO2, USP2, LANCL2, INTS1, IGF2BP3, PRKCSH, PBRM1, RHD, HMGN2, MVK, FAHD2A, SLC6A14, STK24, MALSU1, KLF7, CHD1, DGCR6, PPCS, RHOB, KIF22, FBXL18, UBE2D4, CBX6, NXPH4, KRAS, NDUFS6, CEP170, DUSP6, ACSL3, AMACR

Column: NIHMS108311-supplement-3.xls-p53_mutant_vs_wild_type-Symbol
Genes (87): FIRRM, SAT1, SCFD1, NDC80, NDUFS1, PPAN, CKS1B, CDC5L, DEPDC1, TUBB, CCNE2, MFN1, ILF2, PIMREG, MCM2, KAT2B, NAALADL1, DR1, PTPRM, POM121, GNAS, ABCF2, CDK16, TTC23, H2AX, FSTL1, MTX1, STAU1, PSMA7, CALU, RIT1, BTG2, MRPL9, RLF, RHEX, CENPA, PLK1, TGFBR3, RNASEH1, NABP2, RFC2, CCNF, PTBP1, AIMP1, C8orf33, POLD2, PDAP1, PSMD1, CCND2, FUBP1, YKT6, TNPO3, TUBA1A, ACLY, FTSJ1, KPNA1, SLC35A2, KIF4A, CAPN3, PLPP3, AMT, FOXA1, POLR3C, TUBA1B, PIGT, SLIT3, H2AZ2, CPNE1, NEK2, NUP205, UBE2B, LAMP3, NUDT1, RBM28, RHEB, ACP1, CCDC86, DUS4L, CELF2, UBE2H, DTYMK, PSMB5, DSN1, MRPS17, CENPF, TUBG1, GPD2

Column: nihms-108311.nxml--Genes_differentially_expressed_in
Caption: Affymetrix U133A expression profiles based on EGFR, KRAS, and p53 mutation status were performed (**Table 1**)  EGFR and KRAS expression profiles. Top 25 genes shown; complete lists provided in Supplementary Table 5SymbolMCL1*IGF2BP3*KRAS*PRNPIPFTSJ2SNRPD3KIAA1033RHOBMED18PAC 886K2LANCL2USP2FOXRED2RPL13ASMPDL3ASTK24MAFFNXPH4C7orf30LOC81691SNHG3-RCC1TRMT5PPIEIVNS1ABPDUSP6
Genes (5): EGFR, DUSP4, GALNT10, RUSF1, PRDM4
